Paper: PMC12166465
Gene lists read by software from the paper's tables and supplementary files (Rummagene). Names were converted to human gene symbols, whatever the organism studied; row order is not kept.

Column: NIHMS2085659-supplement-5.xlsx-WT_UP_KPC_v_Con_CT18-Genes; NIHMS2085659-supplement-5.xlsx-FoxP1-dep_UP_KPC_v_Con_CT18-Genes
Genes (7): C3, CCL8, CD74, DUSP1, GBP4, PER1, TOB2

Column: NIHMS2085659-supplement-5.xlsx-WT_UP_KPC_v_Con_CT22-Genes; NIHMS2085659-supplement-5.xlsx-FoxP1-dep_UP_KPC_v_Con_CT22-Genes
Genes (8): C4B, CHAC1, CYP26B1, EGLN3, GBP4, MIB1, NMRK2, PFKFB3

Column: NIHMS2085659-supplement-5.xlsx-WT_DOWN_KPC_v_Con_CT22-Genes; NIHMS2085659-supplement-5.xlsx-FoxP1-dep_DOWN_KPC_v_Con_CT22-Genes
Genes (5): ACTC1, ALAS1, FLNC, SLC16A3, TUBA4A

Column: NIHMS2085659-supplement-5.xlsx-WT_DOWN_KPC_v_Con_CT30-Genes
Genes (5): COL4A1, FHL1, FN1, SMOX, THBS4

Column: NIHMS2085659-supplement-5.xlsx-WT_UP_KPC_vs_Con_CT34-Genes; NIHMS2085659-supplement-5.xlsx-FoxP1-dep_UP_KPC_v_Con_CT34-Genes
Genes (11): ACADL, CHAC1, EEF2, EIF4B, FOS, GBP5, JAK3, MYL3, SLC27A1, TNNC1, YBX3

Column: NIHMS2085659-supplement-5.xlsx-WT_DOWN_KPC_vs_Con_CT34-Genes; NIHMS2085659-supplement-5.xlsx-FoxP1-dep_DOWN_KPC_v_Con_CT34-Genes
Genes (7): ACTC1, CASQ1, COL4A1, CXCL14, SLC37A4, TFRC, TIMP3

Column: NIHMS2085659-supplement-5.xlsx-FoxP1-dep_UP_KPC_v_Con_CT38-Genes
Genes (15): B3GNT3, CEBPB, CISH, DES, EEF2, MAFB, NFKBIA, NR4A1, PDK4, PER1, PPP1R1A, SLC27A1, TOB2, WNT4, YBX3
